Paper: PMC6288985
Source: Rummagene, which extracts columns of genes from supplementary tables. Genes are given as human symbols even where the study used another organism, and not in the table's order.

Column: main.nxml--Upregulated_Genes_on_Chromosome_12_1
Caption: of these five genes were associated with worse outcomes when we used dataset 125 (**Table 6**)  Relationship Between the Underexpression of Downregulated Genes on 16q or the Overexpression of Upregulated Genes on Non-16q Chromosome Arms and Worse OS Rates in Patients with WTGene SymbolGABARAPL2ATMINTERF2IPMON1BMAP1LC3BCENPBD1ZFP90LGALS14INTS1MMP8ZBED6CLSLC9C2
Genes (17): BRAP CAND1 CCDC92 CNPY2 COL2A1 DDX23 KANSL2 KDM5A KRAS LEMD3 LRP6 NOP2 PRDM4 TDG WBP11 YAF2 ZCCHC8

Column: main.nxml--Unnamed_7
Genes (14): AVL9 BAZ2A C2CD5 CDK4 CNOT2 EMX1 LANCL2 MRM2 RPS26 SFSWAP SLC38A1 TBP ZNF268 ZNF79

Column: main.nxml--TARGET-OCG_Dataset_148
Genes (10): ATMIN GABARAPL2 INTS1 LGALS14 MAP1LC3B MMP8 MON1B SLC9C2 TERF2IP ZFP90

Column: mmc2.xlsx-Table_S1-Supplementary_Table_1_Primers_used_for_sequencing_analysis
Caption: Supplementary tables
Genes (6): DGCR8 DICER1 DROSHA MYCN SIX1 SIX2

Column: mmc2.xlsx-Table_S6-Unnamed_1
Caption: Supplementary tables
Genes (44): APOLD1 ARF3 ARID2 ASCL1 ATP6V0A2 ATXN7L3B CCNT1 CDK17 CLSTN3 CPSF6 DNM1L EIF4B ETNK1 FBXL14 HIP1R IFT81 INTS13 ITFG2 KNTC1 LARP4 MAP3K12 MAPKAPK5 MDM2 NUP107 PAN2 POLE RBM19 RESF1 RFC5 RNF34 RXYLT1 SART3 SBNO1 SPTLC1 TARBP2 TBK1 TIMELESS TRIAP1 UBE3B ZBTB39 ZDHHC17 ZNF140 ZNF384 ZNF84

Column: mmc2.xlsx-Table_S6-Unnamed_7
Caption: Supplementary tables
Genes (44): CBX3 CDKAL1 CLTA COA1 CUZD1 DDX19A DHX16 GCK H2AZ2 IARS1 ICOSLG IFRD1 IQCE JAKMIP2 KBTBD2 LGALS3BP MAK MAP3K4 MCUB MED21 METTL13 MFAP3L NFYB OGFR PAM PAXIP1 PCDHB3 PDPK1 PHC1 PIERCE1 PLEKHA8 POLR1C REPS1 RPAP3 SEC61A2 SLCO1A2 SMARCC2 SNRPE STK38 TAF5 TSC1 ZNF367 ZNF76 ZSCAN16
